Paper: PMC10716046
Source: Rummagene, which extracts columns of genes from supplementary tables. Genes are given as human symbols even where the study used another organism, and not in the table's order.

Column: 41594_2023_1156_MOESM3_ESM.xlsx-Sup_Data_1-Pan_cancer_trajectory; 41594_2023_1156_MOESM3_ESM.xlsx-Sup_Data_1-Gene_symbol
Caption: 422 genes showed a cohort-dependent trajectory of YC:YR transcription initiation levels (Extended Data Fig. **1**)  Gene lists supporting Figs. 2,3,4 and 6, detailing the pan-cancer, radiotherapy-associated and irradiation-affected trajectory gene lists, together with the radio-responsiveness signature and pan-cancer intersection gene sets, respectively
Genes (396): ABCB1 ADCK1 C10orf90 PRMT3 CFAP57 OXNAD1 TBCB MIDN DNHD1 PSD3 ALOX12B TMEM230 NUDT3 PICK1 OSBPL9 TMEM201 EGFR SPATA17 PLEKHA4 SRCIN1 PROSER3 VAPA FAM178B PGAP2 UNC79 GPC6 CHD9 PEAK1 NDRG3 PRSS41 IL2RB TG ZNF679 EIF3M LRRC17 PDLIM1 SLC39A11 TBC1D22A NOL7 SEPTIN7 SYT14 SCUBE1 MSI2 DOC2A APOL6 AKNA MAPK8IP3 RBL2 CHAF1A MAP3K14 NCALD PLEKHG5 RHOD CRB3 ITSN2 SLC22A3 LGALS4 ADGRE3 TOM1L1 PTK7 MTOR HIVEP3 FAR1 PAK4 CGGBP1 MUC3A UBE2F MGRN1 KHDRBS1 CD3E DCAF8 ENOSF1 DAZAP1 ISY1-RAB43 CDC25B ATOSB KIF22 CFAP58 BSG CNN1 EIF4G3 JADE3 PSMD13 DHTKD1 ST3GAL5 POLA1 PLEKHG2 PNPLA2 OXSR1 MISP C5orf34 NDUFS7 SEH1L OSBPL8 NPRL3 TNRC6A BTBD2 RAB3IP PHC2 UCHL5 ATF2 TRABD2B HEATR4 NSMCE2 BLM CTNNBIP1 ADCY8 RUNX1T1 GADD45B SLIT1 NDUFS6 MYLK3 CD82 NFIX ANLN ADARB1 LHX3 ZNF790 PDCD6 PLK1 GTPBP3 PTPRT UTP4 ABCB8 ZNF382 ARMH3 PROK2 BET1L RRM1 NACC1 RFX4 MVP SLC12A6 TCF3 ZGLP1 RAI14 MYH6 DIXDC1 MEGF11 WDR91 MCOLN2 SANBR RPL18 RLF FBN3 PLCXD2 ETF1 POLRMT EHF NFX1 SCN4B NLRC4 PTPRM CAV2 ATP6V0A2 RBBP6 TIMM44 PPP4C RNF220 RASA2 GTF2H1 FHIT HYDIN PDCD6IP EIF4H ATXN7L1 RAB11FIP3 MYO10 PPFIA3 TTYH2 RFX6 CFAP45 OTULIN MADD ZNF587B COG5 NRCAM IST1 RNF41 LAMC3 EIF4EBP1 C17orf107 KMT2A SMCHD1 CLSTN1 GDPD3 GPX4 RAD54L2 TSPAN4 PPFIBP1 NXN PAK1 KCNMA1 ERLIN1 PTCH2 ALOXE3 ANKRD39 EEIG1 TIMM13 PPARGC1A VGLL4 STT3B NUP88 BCL9L ZNF146 RACK1 CRISPLD2 SLC25A23 IL27 PALD1 MORN1 CDKL3 HINT2 BLTP2 DSCAM SETD1A TMCO1 DNAJC10 NAT10 CCDC181 DENND4B CCNI ANO10 HPSE2 RPL36 INTS2 ISM2 CXCL13 LRIF1 PIK3R3 CRADD CNBD2 TRPC4 MCM3AP AHNAK KLHL11 CIMIP2C H1-4 COL27A1 EMILIN2 PDE11A UIMC1 DMBT1 PAG1 GNB1 KIF21A SAFB FKBP9 ARF4 PRODH PCLAF MKKS ACYP2 PSG3 FAM50A ZDHHC13 SFXN2 SPSB1 CAMSAP3 SLC47A1 NCOR2 RNH1 AFF3 SIGLEC11 ACSS1 RELA PAF1 IQCH LMBR1 DDB2 PDE4D WRNIP1 CD300LD LRMDA SUN3 IPO7 ATF1 NRBP1 MCM10 CAMK2D PAIP2B PLEK SPTBN4 INS-IGF2 RSF1 AAMDC DGCR8 DPF2 GALNT8 RPLP0 KRT38 RAPGEF4 UBE3B FUT8 NUDT2 KTN1 ZNF541 KIF1B MRS2 GAMT ATP2A2 C19orf12 METRN KLHL3 RPS15 PSMD8 CES3 TRRAP APEX1 TRIB3 NLGN2 NUP214 BPIFB4 TRIP11 COLEC11 GSAP COL8A2 OBSCN AFAP1L1 DGKI SPPL2B ZC3H18 ANO9 DNAH9 USP49 MACROD1 TSNARE1 ADK SLC43A2 SREBF2 NADK2 TTC28 SENP7 HAUS6 CC2D2A CETP DUSP16 SHOC1 DGKD KLC3 KDM2A TBC1D14 MCOLN3 SYCE2 ZNF185 POLA2 MKNK1 RBL1 TRIM38 THOC7 WDTC1 SMARCA4 CXCR5 CSTPP1 PRRC2B DCDC2 WDR62 CMSS1 WDR81 ESR1 FRMD6 CRACD PIGL MAFF MAN1C1 RPS3 SCML4 MARK4 NPM1 CNIH4 LDAF1 TPH1 RSRC1 CPVL RPS6KA3 C1QBP IL21 KDM1B BCAR3 NUP93 MAST2 ZNF205 ZNF609 ZBP1 SPOCK1 CDH4 UNKL NCAPG OFD1 RAB3B TPGS1 FBRS ERG ARHGEF11 SPTLC1 LOXL2

Column: 41594_2023_1156_MOESM3_ESM.xlsx-Sup_Data_2-Responsive_enriched
Genes (763): SNRPG VPS51 PANK2 CDC26 INTS12 NPM3 GNPNAT1 ILK QPCT DYNC1I2 HSPB1 MTNAP1 MPC2 RPLP0 MCM3 SLC25A28 TCOF1 PRCP SPINDOC HOXB13 SLC39A8 PRPSAP1 RPS20 DNAJC19 ZNF25 TRIM39-RPP21 ENTR1 AATF RNF167 NPRL2 MRPL9 GFUS TBC1D9B ZNF585B AGTRAP EEF1G AFG1L APOO SLC9A6 MIER1 PSMD5 NUP43 APRT RCAN1 RAC1 MRPS16 MRPS6 SF3B4 PRKCSH DNPH1 ACYP1 CKAP4 NT5C3B MTMR2 UQCC2 PODXL ANKRD42 ERCC8 NICN1 F12 PFDN1 CDCA7L MAP2K6 ARL3 MZT2B ACSS1 UBTD1 ZG16B SAC3D1 MOV10 PIR AP3S2 SARS1 CREG1 PRRG4 SUCO SCAMP2 EEF1D SARNP NFYB USP4 RHEB EIF5A2 CCNJ NDUFAF2 CDIPT IFI27L1 PYCR1 ETFB BKGD TAX1BP3 EIF2A STK32C ASAP3 GSS LAGE3 RELB RALY CAPRIN2 GMPS ZSCAN20 BCL7B GMPR NABP2 PFDN4 METAP2 WDFY2 PEMT MED8 AIG1 PPRC1 EDRF1 MUTYH MAN1B1 XXYLT1 XPNPEP1 GANAB UBLCP1 STAMBP ACAT2 RNF4 SLC35A2 VPS35 CD63 ZNF554 GHITM ING2 ANAPC10 SPRYD4 HLA-C SHLD2 MMP24OS RPS9 TSC2 MED26 ABCA2 NTMT1 MAOA HSD17B11 ST3GAL3 NDUFC1 RNF130 LRRC41 STEAP3 FBXO7 NPHP4 NUDT22 ZNF324B HMGA2 DDX10 METTL13 CLN5 RPLP1 UACA HMGA1 NPAS2 TBXAS1 ATP23 SARS2 ATF2 IFT22 NUP54 HAUS8 XRCC1 PRKAG1 MOCOS POLR1C GSTK1 FASTKD3 ANO10 DCPH1 KLF6 EEA1 CBY1 LYRM1 ODF2L SND1 HLA-A IFT122 CDK5 YBEY HSPBP1 SYPL1 SUDS3 NOB1 PCYOX1 KIAA0753 YEATS4 PITPNC1 DENND1A EIPR1 CDC73 TIGAR STN1 MPG CHCHD6 SLC25A11 ING1 RAB5A ANKRA2 MED30 ESD TTC17 CCNB2 IARS2 VPS53 RPS6KB1 PMM1 EBP BCLAF1 DYNC2I2 TIMM10 BET1 MESP1 ETV2 CRELD2 HMOX2 PRAP1 CCNDBP1 WDR74 BAG5 NIPSNAP3A ACYP2 LONRF1 ERGIC3 TIGD4 UCP2 NDUFB8 ADPRM STX4 RCC1 DOLPP1 NFXL1 MDH1 MMS22L C1QBP ANAPC4 CLTA APEX1 NAP1L1 NR1H3 DRG1 NIPAL3 MARK4 ATP5F1B ABLIM1 RAB2B PRELID3B RNASET2 FECH MED10 B4GAT1 SINHCAF GFM2 TMEM69 ZNF160 ANKS6 TSPAN14 EPN1 FEZ2 ETV5 MAP3K7 NUDT18 TMEM187 ZFYVE16 MPZL2 GPAA1 SRSF10 RPS3 NME1-NME2 AURKA MOSPD3 RNF6 AURKAIP1 TAF9B UGP2 MBD4 THAP1 DCXR SPSB2 USP43 CGRRF1 MCM5 RINT1 LNPK CERS5 ZMAT3 PDHA1 RPS14 PCMT1 EWSR1 CBFB RER1 WASHC2A USE1 CDK7 MDP1 RNF144A CYFIP2 ZCCHC7 RPL19 SLFN5 PNKD NDUFB6 BCL2L1 RNASEH2B ZFP36L1 HDLBP EIF4A3 PMPCB IGFBP2 HASPIN SLC20A2 NMI RIPK2 GPX4 HARBI1 SURF6 ST13 ATP1A3 FAM169A GOLGA1 EIF3D SLC35B2 TFF3 CHURC1 KPNA1 TWF1 EFNB1 MRPL22 UBE4B TMED4 CYRIB CASKIN2 INTS11 RNASEH1 USP5 AK3 ARSL PEX10 LCMT1 NCBP1 DSTN NKAP ARL13B TMEM14A EDEM2 ZDHHC23 ASL YPEL5 ECI1 SNTA1 SPAST GRTP1 INTS13 FAM221A CXXC1 ZNF586 CYB5R4 ACTG1 SLTM ZWILCH BPNT2 NKIRAS2 NDUFS8 ZNF100 TCTN1 MSH5 PAK1IP1 ABHD10 UBE2D2 LAMB3 TBC1D14 TBC1D32 DNAJC7 BCAP31 TATDN3 EHBP1L1 PGM2 RPA1 DNAJC1 TPRKB FDXR RPS6 GMNN ITGB5 CFAP68 GRAMD1A TUSC1 NIPAL2 SNAPIN ANTXR2 XRN2 TRAP1 MED13 ERV3-1 HADHA PAXBP1 BBIP1 ZDHHC24 STX10 PUM3 NDUFB5 RPL37A LAMB1 TMEM97 TRIAP1 GXYLT1 ARL2 CHMP3 TMED3 ELOF1 SPINT1 PALS1 LDLRAP1 TSR1 PDIA5 HERC1 UROD SYT7 TSPAN31 CCNG1 MAD1L1 RNF216 ERCC1 OSBPL10 MMAB NPM1 MRPL45 GGCT F11R RPL18 ATXN2 UQCRFS1 SACK1G TBK1 CHD2 TIMM50 EMC6 RPL30 IQSEC2 TBC1D25 AAAS EIF6 GCA NOP58 ARMH4 LRP6 MIB1 STK25 CTNNBL1 C12orf43 S100A13 DNAJC15 GMPR2 RFC5 CAPN10 ZNF830 COPG2 GLO1 FARP1 CD99L2 TFAP2A MRPS35 BORCS5 DPY19L4 CCDC34 NT5C3A PTK2B IRGQ LYRM4 SMAP1 RAB40C RPS24 MKNK1 CAMLG EMC4 TMEM184B SLC25A3 EPHB2 EIF4G3 RNF20 SPAG4 STX5 ZNF219 RPL27A FAAP100 SSR4 COA6 PPIH KIF12 LRPPRC MATR3 LRP5 AGA ALKBH3 AP2B1 SYF2 RNF103-CHMP3 NUP37 DDX49 ANXA2 EPHX2 TENT5C PTGES2 SLF1 SENP6 TLN1 NQO1 CD302 CUL2 PROC RAB18 TAF10 IAH1 ZNF431 SLC16A4 ERAL1 HINT1 HEXIM2 TOMM70 SEC11C RSL1D1 GMDS TTC27 RRP9 NFKBID DCTN4 ACAA1 MLXIPL GNA12 HSDL2 RPAP2 BIVM-ERCC5 PNPLA2 RACK1 ELF1 ANKAR PSMD8 NEK4 C19orf53 RWDD1 DDX19B PLPPR2 SLC37A1 PIK3C3 MZT2A ECI2 TMEM9B DENND3 EIF4H KMT2E LMAN2 MYL6B GON4L THAP4 CPSF6 ZNF706 TRMT2A EIF3L ZNF286A HOOK3 ARMC6 TRUB1 SEC24C SLC1A5 RAD23A RPAIN ASS1 LRRC73 RPS5 RAB8B FASTKD2 PRMT7 DNTTIP2 AKT2 SGO1 TIRAP OSBPL7 COX18 ZMAT5 SLC35D4 DPCD ZDHHC20 TFB2M EMG1 SRBD1 RMND1 PRPF18 PHKA1 BRAP PRPF6 MRPL28 YAF2 SUMF2 GPATCH11 NDFIP2 SSBP3 PGM3 SYNGR2 EEPD1 GAK CCNQ FHIP1A RFC1 JAGN1 CMTM8 PCNP LPCAT3 DCAF6 IFT52 PLPP5 GTPBP8 MAN2B1 ABCF2 GPATCH1 SPECC1 TMX2 FRY TXNDC12 SMOX NUCB1 PEX2 CWC25 PIM3 DLAT DPF2 NEIL2 USP8 IGFBP4 WDR45 RPL28 PPP2R3B POM121 PEX16 PPP1CC EIF2B4 MSH3 RPS13 MTMR4 MICA TOB2 PATJ CHRM3 CCDC59 LGMN USP30 MRPL33 MOSMO CYP4V2 DYNC2I1 ATP6V1D ATIC UQCRB TMEM176A CHAC2 SNRPD1 CCSER2 BAHD1 OTUD6B RIN1 TMEM238 SNRNP25 CAB39 CENPN PLD2 NNT VEGFA SIK3 HLA-E TRIM27 CCDC149 C9orf85 GTF3C4 GTF3C3 SLC25A36 TMEM38B TGDS C16orf95 TMEM127 NF2 TMEM109 SOD3 HINT3 DHPS CENPS-CORT UBIAD1 MIEF2 CTSZ CSTF1 LAP3 ITPA TFPI CCSER1 RILP MRPL55 NACA TRAPPC3 ZSCAN16 COX7A2L IPO7 POLR3G EDEM3 IER3 GLB1L2 UBAP2L RPS19 SYS1 RPL34 MRPS22 USF3 SUN2 PUDP NME4 CINP C11orf58 COPS3 RTCB BAP1 HYKK LAMP1 SIAE NCOR2 ELMO3 BCL2L11 FTL APAF1 TNS3 NDUFS2 CANX NAPRT MRS2 RALGAPA1 HGS PCGF1 ALAD PRORP DOCK6 PDIA6 CMC2 LPAR2 PTRHD1 UFC1 BTBD9 GGCX ARHGEF28 ATP5F1C FAS POLR2J OS9 NXT1 TOM1L1 SUMF1 PSME3IP1 ZBTB25 RAPH1 POMGNT1 IQCK SETX TRIM6-TRIM34 RPL26 SDHAF1 PERP

Column: 41594_2023_1156_MOESM3_ESM.xlsx-Sup_Data_2-Gene_symbol
Genes (764): BCL7B CWC25 RCC1 SPRYD4 NUP54 INTS12 WASHC2A STN1 CCDC34 MKNK1 USP5 NUP43 BAP1 DPCD RAB18 NT5C3B RNASEH2B HSPB1 ALAD C1QBP RNF144A GRAMD1A NDUFB5 ANO10 MAP3K7 TMEM238 IFT122 SLTM RTCB LRP5 IRGQ PRPSAP1 NDFIP2 USP43 SSBP3 LPCAT3 TOB2 UBE4B TMEM127 GPX4 MARK4 DDX19B ADPRM NDUFC1 HMGA1 MAN2B1 CCSER2 TGDS YBEY PCNP B4GAT1 SYS1 SGO1 MATR3 GHITM EEF1D C19orf53 PGM2 MIEF2 BCAP31 RPS9 MBD4 SLF1 MED10 ZFP36L1 USE1 PRPF6 CLN5 RHEB SUMF2 MSH5 GTF3C3 SNRNP25 PNKD EIF2A IGFBP4 HERC1 PPP2R3B ZSCAN16 PSMD8 RPS6 SARNP RNASEH1 RPS24 RMND1 HSD17B11 MRPL28 GGCT STX10 TMEM9B TIGAR APAF1 TMEM187 ACAT2 DNTTIP2 ANKS6 PIR SLC25A36 CSTF1 ETV5 NDUFB8 SURF6 NIPAL3 EPN1 NCBP1 F11R HINT3 CMTM8 DYNC2I1 BKGD ZNF586 UACA CHRM3 SHLD2 JAGN1 KIF12 ZFYVE16 PHKA1 MPZL2 NMI PCYOX1 ELMO3 HMGA2 NF2 ACYP2 NUP37 PRKAG1 ASS1 UBAP2L BIVM-ERCC5 NTMT1 PGM3 RPS6KB1 GMDS MIB1 CAPN10 DENND1A RNF130 BCL2L1 GANAB ENTR1 STX4 MAP2K6 CDC26 TBC1D32 DHPS SIK3 AKT2 LCMT1 TMX2 TAX1BP3 UBLCP1 RALGAPA1 RCAN1 RPS3 NFYB LRRC73 ASAP3 CDC73 ARMH4 GMPR HOOK3 ACAA1 ETFB MOV10 HOXB13 YPEL5 LPAR2 CCNG1 SLC35A2 GNPNAT1 ACSS1 DNAJC1 SMOX SEC11C CDK5 MED26 RPS14 FRY RPL18 NXT1 UQCRB IARS2 ESD ZBTB25 RELB TPRKB INTS11 SPSB2 DPF2 SNTA1 TTC17 IAH1 POMGNT1 WDR74 WDFY2 NEK4 MOCOS SEC24C CYP4V2 BAG5 HADHA UQCRFS1 ZNF554 TAF10 SUDS3 DDX10 ZNF324B HEXIM2 TIGD4 GPATCH11 TMEM38B SCAMP2 CDCA7L CD63 IER3 C11orf58 XPNPEP1 SUMF1 GLB1L2 NKAP EPHB2 RILP ATP23 DPY19L4 HDLBP NDUFS8 SPINDOC PROC EPHX2 DYNC2I2 TENT5C RPAIN SF3B4 TIRAP BBIP1 MPG ERAL1 BET1 GNA12 BTBD9 ANXA2 PIK3C3 EFNB1 COPG2 TTC27 SARS2 IGFBP2 TRAP1 FAAP100 SACK1G DNAJC7 HLA-A MRPS35 SLC35D4 RPAP2 SLC37A1 MAN1B1 ACYP1 DLAT STK25 OTUD6B ING1 PCGF1 SENP6 PPP1CC NIPAL2 ALKBH3 PEX2 NNT PFDN4 UBE2D2 HASPIN HGS ZMAT5 SLFN5 SLC25A11 PFDN1 RSL1D1 TBC1D14 ACTG1 RAD23A CYB5R4 MSH3 C12orf43 CCNQ ATXN2 PRAP1 PATJ CRELD2 CENPN CCNDBP1 MUTYH SPINT1 POLR3G DYNC1I2 RPLP0 SYNGR2 SETX FTL FARP1 PTGES2 GGCX LONRF1 MRPL55 PDIA6 CBFB C16orf95 ZCCHC7 THAP1 MTNAP1 ZSCAN20 MOSMO POM121 DSTN ECI2 STAMBP COA6 GMPR2 GTF3C4 CCSER1 F12 C9orf85 MED8 PEMT UBIAD1 STX5 PRKCSH ANAPC4 PLD2 KMT2E NEIL2 SLC16A4 ASL MOSPD3 VPS35 SYPL1 ZWILCH GOLGA1 SIAE PEX10 ECI1 PEX16 RPS5 RPL30 ZDHHC24 ATP5F1C RWDD1 CDIPT MPC2 SLC39A8 RPS20 SNRPG LAMB3 CHD2 UQCC2 RPL26 TAF9B COX7A2L MESP1 SPAG4 TOMM70 TMEM109 RALY POLR2J EIF4H USP4 GXYLT1 EBP CENPS-CORT DOLPP1 ATIC TMED4 HINT1 PNPLA2 LAGE3 INTS13 NFXL1 S100A13 CHAC2 TCOF1 HYKK ARL2 LGMN MCM3 NPRL2 ARSL TSPAN31 LYRM1 NME1-NME2 HSPBP1 GPATCH1 MZT2B COPS3 HARBI1 SNAPIN EEPD1 COX18 CBY1 TMEM14A ELF1 UCP2 FBXO7 RIPK2 NDUFB6 NKIRAS2 ZNF431 DENND3 MIER1 CINP MDP1 ITGB5 MRPS22 RAB2B SDHAF1 MRPL45 SINHCAF STK32C NICN1 CCDC59 TOM1L1 ANTXR2 CXXC1 SAC3D1 SRSF10 FEZ2 GTPBP8 PLPPR2 NIPSNAP3A LRP6 MRPS16 HMOX2 TRIM27 OSBPL7 SLC35B2 ELOF1 PRRG4 BCLAF1 TMEM97 MZT2A EIF2B4 ARHGEF28 QPCT HLA-E IPO7 TSC2 TIMM50 NFKBID TRIM6-TRIM34 PMM1 GMNN XRN2 CAB39 NDUFAF2 NPAS2 PUM3 TNS3 MED13 CUL2 CGRRF1 ATP5F1B FECH THAP4 SRBD1 DCAF6 DNPH1 CREG1 VPS53 IFT22 MRPS6 CMC2 EIF3L LRPPRC UGP2 RAB8B ZNF160 UBTD1 LNPK XRCC1 EIF4G3 HOMEZ FAM221A MDH1 PPIH RNF167 ARL13B ST3GAL3 EDEM2 GON4L SMAP1 NABP2 PPRC1 UFC1 DRG1 AURKAIP1 NUDT18 NUDT22 SSR4 CHMP3 BAHD1 POLR1C NPHP4 MICA TFAP2A WDR45 TBK1 RPL28 EEF1G GPAA1 LAP3 PRCP CLTA BRAP DCPH1 RNF4 HLA-C MMAB CYRIB ZDHHC23 IFI27L1 PRMT7 CCNB2 ATP6V1D CAPRIN2 USP8 PLPP5 BORCS5 EIF6 RRP9 SUN2 AP3S2 ITPA RPL34 PANK2 EIF3D PSME3IP1 NT5C3A OS9 SPECC1 ZNF585B AP2B1 RER1 APRT NOP58 IQSEC2 CD302 VEGFA PALS1 NPM3 CAMLG HAUS8 NAPRT TRUB1 RPL27A ANAPC10 NAP1L1 TMEM184B TRIM39-RPP21 GFM2 NQO1 FASTKD2 PTK2B YAF2 CKAP4 TUSC1 MRPL33 FAS SPAST ERV3-1 ABLIM1 BPNT2 LAMB1 VPS51 ATF2 PDHA1 EMC4 ARL3 MCM5 CERS5 ZNF25 ZNF219 FAM169A RIN1 XXYLT1 TSR1 AGA EMC6 RAC1 ZNF706 RPS13 KIAA0753 AFG1L NDUFS2 PDIA5 NUCB1 PUDP TMEM69 RNF103-CHMP3 NME4 HSDL2 TRAPPC3 CTSZ SYF2 SLC1A5 PRPF18 CYFIP2 ARMC6 EDRF1 AATF TCTN1 PCMT1 DNAJC19 CPSF6 DDX49 KLF6 MTMR2 PAK1IP1 STEAP3 GRTP1 RPL19 CHURC1 GFUS ZMAT3 CFAP68 APEX1 AURKA PMPCB ANKAR GSTK1 LYRM4 ST13 MRPL22 TFPI BCL2L11 ZNF830 APOO ANKRD42 SUCO ANKRA2 NPM1 DCTN4 TIMM10 MMP24OS PITPNC1 GMPS DNAJC15 PERP UROD IQCK SNRPD1 AIG1 EWSR1 SOD3 LRRC41 PYCR1 TBC1D25 NR1H3 PIM3 CCNJ RPL37A SLC25A3 TATDN3 ZG16B CCDC149 NOB1 ILK SCNM1 ZDHHC20 RNASET2 GAK TRIAP1 NACA USP30 METTL13 TLN1 DOCK6 PAXBP1 SLC20A2 TFB2M ERCC1 RPLP1 ZNF100 PODXL SLC25A28 CASKIN2 CHCHD6 GSS MLXIPL MRS2 ETV2 NCOR2 YEATS4 ING2 RAPH1 LDLRAP1 TFF3 RNF216 TSPAN14 TBXAS1 ABCA2 TRMT2A EIF4A3 FASTKD3 SND1 PSMD5 DCXR CTNNBL1 LMAN2 MED30 RFC1 KPNA1 ERCC8 MTMR4 RINT1 CANX MRPL9 ZNF286A MAD1L1 MAOA RPA1 RNF20 RACK1 FHIP1A ABHD10 MMS22L ATP1A3 PRORP ERGIC3 SYT7 METAP2 TWF1 OSBPL10 IFT52 PTRHD1 LAMP1 EHBP1L1 GLO1 EIF5A2 EEA1 RFC5 TMED3 ODF2L GCA TMEM176A EMG1 TBC1D9B FDXR TXNDC12 USF3 EIPR1 RPS19 ABCF2 EDEM3 AAAS AK3 AGTRAP RAB5A MYL6B RAB40C CD99L2 CDK7 PRELID3B SLC9A6 RNF6

Column: 41594_2023_1156_MOESM3_ESM.xlsx-Sup_Data_3-IRR_affected_trajectory
Genes (386): PRR7 PLD2 SCAMP2 FBXO46 C1QBP DCBLD1 CCNDBP1 C12orf43 APEX1 RALGAPA1 ZNF581 PABPC4 PCGF1 ITPA TRAF3IP2 EIF2B5 MKNK1 PSMC6 RPL7A LIAS EPOP SHFL ATF2 BAHD1 XXYLT1 ATP1A3 VAMP7 ALKBH3 ZNF383 PTP4A3 DYNC1LI2 BAG6 RNF20 PFDN4 AURKA EML3 NR1D1 PRCP DPH5 RPL18 RACK1 GTF2B NUDT22 TMEM183A IQSEC2 MVB12A GATAD1 CCDC6 PEX16 NDUFAF2 TECR RBMX2 EIF2S1 RAC2 ROGDI GMCL1 IPO7 PRMT2 PSMD5 MRPL11 TMEM9 LONP1 MYL5 SETDB2 CHURC1 ARID5B NFKBID DIS3L AMIGO1 PPP2CA MYH14 PSPH SPRYD3 VAMP8 FOXA2 RPS5 ESD CCNB2 MAPK12 TMEM92 SH3BP5 ERCC8 COX14 TRRAP EIPR1 RNF214 SPECC1L CZIB TEX22 CNNM2 NR1H3 GPANK1 SCARB1 GTF3C1 SLC35A2 NPRL2 HLA-C LDLR TMEM222 PEX10 NOP53 UBIAD1 CDON ADAT1 EIF3I EIF4B RNASEH2A EWSR1 TSC22D4 HSPBP1 POLR1E UBL7 CENPH SND1 TPRKB CNIH1 YWHAZ YBEY MTERF4 NR2C2AP TBK1 TBC1D32 HASPIN NT5C3B CEP20 SECTM1 RPL14 HARS1 SLC35B2 GTF3C4 PRKAG1 AGTRAP IQANK1 ELOVL1 SEC11A CUL5 TAF9B B3GNT2 TYW1 APOO BUD31 HPCAL1 TMEM69 TBC1D12 SNRPA RPS24 MOGS RPS14 ADPRM TXN2 TPGS2 FARP1 MRPS22 RPL28 NRDE2 CYP4V2 PROC STEAP3 PHKA1 IFT54 PTRHD1 SUDS3 ABCF2 JMJD4 NME1-NME2 XAB2 NOL12 STK25 UBE2L6 RNF25 CAMLG B4GALT6 EMG1 TMED7 MLXIPL ZNF320 KIF20A TNFSF12-TNFSF13 SETD6 CLUH C12orf57 IFT52 GSKIP RPH3AL IGFBP4 TRAPPC4 SEC24C ARL2 SIAE PARN ACSM3 COL4A2 CWC25 MRPL33 PITPNA ASB13 CERS2 PRPF6 HMGA1 C9orf85 GANC EIF3E ATP6AP2 RASSF4 AIF1L PROCR ELP6 ZNHIT3 DTD1 PTGES3L-AARSD1 MCRIP1 PPP2R5B CDIN1 RPLP0 NIPSNAP3A QARS1 PXMP4 CAB39 ARMC6 TINF2 BPGM ZNF816 LCMT1 GDPD1 SNRNP25 UACA EEA1 GLA CSNK1G2 ECPAS LMCD1 CYRIB MDH1 INTS11 UGP2 CISD1 CDC26 SLC25A37 NKAP UBE3C MTARC1 LAP3 GPR137B PLGRKT CES4A EVA1C ADPGK SEC22C MED31 EIF6 TMED3 SLC17A9 PRORP MSLN NUDT19 IRAK4 ANO10 TRMU SPAG16 SARS1 TMEM139 BIRC2 CFAP68 SLC37A1 GMPR2 TAOK3 ATP23 QDPR PEX6 UQCRB LYRM1 KIAA0753 MRPS6 KLHL21 MRPS27 EIF5A2 SGPP2 RHOF OXA1L PCSK9 EMC7 TOM1L1 OLA1 MRPS18B MRPS31 PIGP STEEP1 EIF2A BACE1 SLC1A5 FAH RPL21 DCTN3 B4GALT7 C9orf40 ZNF525 FAU ZNF706 PFN1 CHAMP1 ALAD ACSF3 PPP1R16A SLC20A2 ITGB1BP1 HMOX1 PDHA1 ZWILCH SNN DSTN NF1 PMM1 ZCCHC7 STRADA ZC3H4 ZC3H7B CD47 ZNF557 KLHL27 UFD1 UBXN1 TRUB2 HNF4A ERV3-1 PNP MAP2K6 CENPN XPC ZNF451 PSMD12 AMPD2 SLC11A2 NUMA1 BLMH PHF6 HYKK NOB1 PIR PHF1 TMEM109 ACSF2 RSPRY1 PLEKHG3 USP30 MMP24OS CBX7 ZDHHC23 GEMIN5 NUDT1 TBC1D8 LIPG RCC1 ZSCAN16 ATOX1 ZNF688 SLC16A1 SIRT2 C19orf53 OS9 PTMS PEX2 PARP6 SERBP1 ELAVL1 GBA1 MADD PTDSS1 NFX1 AP2S1 FBL PEX3 C1orf122 CTSC HSCB NOP56 ZNF846 RIPK2 SLC44A4 ZDHHC1 MTPAP NPM3 EEIG2 HDAC8 WDR45 EDF1 CIBAR1

Column: 41594_2023_1156_MOESM3_ESM.xlsx-Sup_Data_3-Gene_symbol
Genes (384): DPH5 NOB1 GANC SGPP2 BACE1 TMEM9 SEC24C PTRHD1 MRPL11 RNF20 COX14 MVB12A PSMC6 TMEM109 PNP CDC26 MAP2K6 GTF2B LCMT1 ZDHHC23 CBX7 MRPS18B MED31 DCTN3 NUDT19 ALKBH3 ZNF383 SLC1A5 DSTN ARMC6 CENPH PRR7 PIR DCBLD1 SECTM1 RCC1 GTF3C1 TAOK3 UACA FARP1 C12orf57 NT5C3B TMEM139 NOP56 LAP3 AMPD2 ZNF846 SLC44A4 PPP2R5B DTD1 BLMH NUMA1 SNN PHF6 OLA1 RPL18 PEX16 EIF2A TSC22D4 CERS2 CCDC6 ADPGK NR1H3 GMPR2 BPGM NRDE2 ARID5B KLHL27 AIF1L SNRPA B4GALT6 MRPS27 RHOF DYNC1LI2 TBK1 PTDSS1 TMEM92 UQCRB RPH3AL STK25 TINF2 USP30 CIBAR1 SEC22C KIF20A TEX22 LDLR IFT54 WDR45 EMC7 TRAF3IP2 UBE3C EDF1 EWSR1 HLA-C NIPSNAP3A MAPK12 ZNF525 MYH14 PLEKHG3 MDH1 NDUFAF2 LYRM1 CD47 ZNF706 RPL28 MADD PSPH HMGA1 ZDHHC1 UGP2 FBXO46 C1orf122 HSPBP1 DIS3L IPO7 TMED3 UFD1 ANO10 ZWILCH EEA1 SIAE EML3 GSKIP CWC25 PFDN4 MTPAP TYW1 MTERF4 FOXA2 PHKA1 PROC TMED7 SPRYD3 EEIG2 ZC3H7B MCRIP1 EIF2B5 TMEM183A SUDS3 GBA1 GMCL1 ATF2 NME1-NME2 EIF3E GPR137B OXA1L ACSF3 EVA1C ELP6 SLC16A1 SLC17A9 NPM3 ZNF451 ITGB1BP1 NOP53 BUD31 IQSEC2 GPANK1 MRPS31 CAMLG NUDT22 UBL7 UBXN1 CHAMP1 SERBP1 SLC25A37 RPS5 HDAC8 ZNF688 NR1D1 ZNF320 EIF4B CHURC1 NR2C2AP TRAPPC4 RNF214 CYP4V2 TMEM69 PHF1 AMIGO1 SLC37A1 GLA SLC20A2 XPC STEAP3 SCARB1 GEMIN5 PRCP PRPF6 STRADA LIAS XAB2 EIF2S1 ADAT1 TNFSF12-TNFSF13 ELAVL1 CDON NUDT1 CES4A MRPS6 TRMU NF1 BIRC2 PTMS IRAK4 PRORP TBC1D12 RASSF4 ERV3-1 HSCB HASPIN UBE2L6 CNNM2 LIPG IQANK1 NKAP GTF3C4 EPOP NOL12 PLD2 PPP2CA XXYLT1 ZCCHC7 SPECC1L ALAD EMG1 STEEP1 ITPA PARN PFN1 RPS24 CISD1 ZNHIT3 RNF25 MKNK1 TRUB2 CZIB ATP1A3 NFKBID PDHA1 SHFL PXMP4 GDPD1 ATOX1 ZC3H4 CAB39 ARL2 ESD ROGDI RPLP0 YBEY ECPAS CFAP68 ACSF2 MRPS22 ASB13 PCGF1 RSPRY1 TPGS2 MRPL33 GATAD1 ATP23 ZNF557 CYRIB TPRKB UBIAD1 KLHL21 CENPN BAHD1 JMJD4 EIF5A2 POLR1E FAH NFX1 TXN2 TAF9B ZSCAN16 PCSK9 PTP4A3 HNF4A YWHAZ CTSC TMEM222 RPL7A IGFBP4 CDIN1 B4GALT7 B3GNT2 C19orf53 SLC35A2 ATP6AP2 LMCD1 SCAMP2 CLUH LONP1 SLC11A2 MYL5 TECR C12orf43 PMM1 SND1 PLGRKT C1QBP SETD6 ACSM3 ZNF581 EIPR1 CSNK1G2 PRKAG1 C9orf85 EIF3I MLXIPL AGTRAP SEC11A VAMP8 NPRL2 CCNB2 FBL TRRAP PSMD5 PPP1R16A CUL5 OS9 SPAG16 SH3BP5 COL4A2 PIGP MMP24OS QDPR PEX10 PABPC4 BAG6 APEX1 CEP20 RAC2 PEX6 RALGAPA1 TBC1D8 PTGES3L-AARSD1 PEX3 HMOX1 SETDB2 RPL14 CNIH1 MOGS ADPRM ELOVL1 PITPNA VAMP7 ZNF816 APOO C9orf40 KIAA0753 RBMX2 MSLN EIF6 RIPK2 PARP6 RPL21 RACK1 AURKA TOM1L1 IFT52 INTS11 PEX2 HYKK ABCF2 SIRT2 PRMT2 AP2S1 PSMD12 RPS14 TBC1D32 CCNDBP1 ERCC8 RNASEH2A HARS1 MTARC1 HPCAL1 SNRNP25 PROCR FAU SLC35B2

Column: 41594_2023_1156_MOESM3_ESM.xlsx-Sup_Data_4-Molecular_signature_genes
Genes (142): ALAD CAB39 ATP1A3 UQCRB SLC1A5 SLC37A1 PEX2 UBIAD1 EWSR1 GMPR2 TOM1L1 RPL18 APOO CYRIB USP30 LCMT1 PRPF6 NDUFAF2 IGFBP4 TMED3 TAF9B PTRHD1 PRORP PEX10 APEX1 STEAP3 PIR ZNF706 TMEM69 EIF6 HYKK ALKBH3 CCNB2 ARMC6 ATF2 PFDN4 CDC26 PSMD5 NPRL2 WDR45 CHURC1 RPS24 KIAA0753 OS9 RACK1 STK25 PRKAG1 RPL28 SLC35A2 YBEY MLXIPL NPM3 XXYLT1 CENPN PROC MAP2K6 NME1-NME2 CAMLG ARL2 C12orf43 IPO7 CWC25 IQSEC2 TBK1 RNF20 MRPL33 PRCP C1QBP PCGF1 RPS5 MRPS6 LYRM1 GTF3C4 HASPIN PMM1 ERCC8 EIF2A NOB1 ZCCHC7 PEX16 ESD MDH1 C9orf85 FARP1 UGP2 PHKA1 NR1H3 DSTN RIPK2 SND1 TPRKB SUDS3 SCAMP2 RCC1 MMP24OS UACA ADPRM EIPR1 CCNDBP1 ERV3-1 RPLP0 ZWILCH SNRNP25 SIAE NIPSNAP3A RALGAPA1 EIF5A2 ZDHHC23 C19orf53 ITPA HSPBP1 EMG1 AGTRAP INTS11 MKNK1 RPS14 LAP3 NUDT22 ZSCAN16 ANO10 SLC35B2 ATP23 HMGA1 IFT52 AURKA SEC24C TBC1D32 NKAP PDHA1 PLD2 MRPS22 HLA-C NFKBID SLC20A2 NT5C3B ABCF2 TMEM109 EEA1 SARS1 BAHD1 CFAP68 CYP4V2

Column: 41594_2023_1156_MOESM3_ESM.xlsx-Sup_Data_4-Gene_symbol
Genes (141): RCC1 ZNF706 NIPSNAP3A C1QBP PRCP TPRKB PROC TMEM69 GTF3C4 STEAP3 EMG1 XXYLT1 CFAP68 TMEM109 SLC20A2 SND1 HASPIN EIF5A2 WDR45 CCNB2 AGTRAP RNF20 ZCCHC7 NR1H3 APOO CYRIB EWSR1 PSMD5 PEX2 NPRL2 PCGF1 RPS24 UBIAD1 PLD2 CAMLG IQSEC2 EIPR1 PFDN4 SLC1A5 ESD PHKA1 HYKK SLC35B2 ATP1A3 SLC35A2 SCAMP2 ZDHHC23 SEC24C LCMT1 PIR LAP3 ABCF2 MKNK1 AURKA UQCRB CAB39 ATP23 PEX10 GMPR2 ZSCAN16 USP30 IGFBP4 RACK1 CCNDBP1 SUDS3 NFKBID EIF2A NPM3 IFT52 PDHA1 MDH1 RIPK2 PTRHD1 NUDT22 C9orf85 MMP24OS KIAA0753 CHURC1 TAF9B FARP1 SIAE UGP2 NOB1 RALGAPA1 ERCC8 ANO10 NKAP ARL2 C19orf53 NT5C3B IPO7 PEX16 EEA1 RPL18 ALAD ARMC6 MRPS6 ATF2 ERV3-1 RPL28 MLXIPL ADPRM APEX1 HLA-C MAP2K6 CENPN TBK1 LYRM1 NDUFAF2 PMM1 C12orf43 SNRNP25 SLC37A1 INTS11 MRPS22 ZWILCH BAHD1 MRPL33 TOM1L1 TMED3 PRPF6 RPS5 CWC25 STK25 OS9 RPLP0 ITPA PRORP RPS14 TBC1D32 HMGA1 UACA NME1-NME2 EIF6 YBEY CDC26 DSTN CYP4V2 PRKAG1 ALKBH3 HSPBP1

Column: 41594_2023_1156_MOESM3_ESM.xlsx-Sup_Data_5-Pan-trajectory_genes; 41594_2023_1156_MOESM3_ESM.xlsx-Sup_Data_5-Gene_symbol
Genes (10): APEX1 MKNK1 ANO10 IPO7 C1QBP RPL18 TOM1L1 ATF2 RACK1 RPLP0

Column: 41594_2023_1156_MOESM4_ESM.xlsx-Supplementary_table_9-Unnamed_2
Caption: transcript abundance in other DIPs by surveying FANTOM5 CAGE-seq data from 59 datasets, representing **1**  Supplementary Tables 1–10, individual legends provided in the file
Genes (23): RPS5 TOM1L1 RACK1 NFX1 TBK1 ITPA RPLP0 RPS3 RPL18 MKNK1 PSMD8 GPX4 AURKA EIF4H ERCC8 SLC1A5 PRKAG1 NPM1 C1QBP APEX1 CAB39 ABCF2 MAP2K6
